Paper: PMC5983953
Gene lists read by software from the paper's tables and supplementary files (Rummagene). Names were converted to human gene symbols, whatever the organism studied; row order is not kept.

Column: mmr-17-06-7537.nxml--Gene; mmr-17-06-7537.nxml--Ensembl
Caption: calculated. Following this, the top genes with a correlation coefficient of >0.50 were retained (**Table III**)  Gene expression correlation analysis with transient receptor potential cation channel subfamily M member 2ATP8B4TDRD9SFMBT2PARVGTLR7
Genes (5): ATP8B4 PARVG SFMBT2 TDRD9 TLR7
